Paper: PMC12141207
Gene lists read by software from the paper's tables and supplementary files (Rummagene). Names were converted to human gene symbols, whatever the organism studied; row order is not kept.

Column: fonc-15-1566938.nxml-Table_3-Gene; fonc-15-1566938.nxml-Table_5-Gene
Genes (6): CCND3, FAT4, ID3, KRAS, MYC, TP53

Column: fonc-15-1566938.nxml-Table_4-Gene
Genes (24): ARID1A, BCOR, CCND3, CDKN2A, CREBBP, CYP2C19, DDX3X, EP300, FAT4, GNA13, ID3, JAK3, KRAS, MACF1, MAPK1, MYC, NSD1, PHF6, PRF1, SMARCA4, TCF3, TET2, TP53, TPMT
